Paper: PMC12267589
Gene lists read by software from the paper's tables and supplementary files (Rummagene). Names were converted to human gene symbols, whatever the organism studied; row order is not kept.

Column: 41598_2025_Article_8793.nxml-Table_2-Marker
Genes (8): EGR1, GPR85, MT-CO1, MT-CYB, MYH6, RAG1, RHOD, TGFBR1
